Paper: PMC11183045
Source: Rummagene, which extracts columns of genes from supplementary tables. Genes are given as human symbols even where the study used another organism, and not in the table's order.

Column: 41598_2024_64693_MOESM11_ESM.xlsx-Sheet1-Gene
Genes (100): IFRD1 RPL10 DDIT3 BAZ2B HSPA1A JUNB RPS21 ZBTB32 CDKN1A ZFP36 JUND GPX1 HS3ST4 PLK2 EEF1A1 BARX2 SLC20A1 RPL19 UBB BPTF RPL32 TOB1 FOS HSPA1B EEF2K ATF3 SMAD7 TP53I11 RPS8 CCDC47 NOLC1 EIF4G2 SIVA1 PPP1R15A PTMA RPS19 PNRC1 TUBB2B RPL13 SUMO2 ZNF160 HSP90AA1 SOX4 DNAJB4 RPL41 RPL23A YME1L1 RPL21 RPL6 SLC38A2 ZFP36L2 FOSL2 ATP1A1 H3-3A ADCYAP1 RPL13A IER2 RPL37 RPL31 SAT1 MEF2C RAE1 BTG1 SLPI RPS27 RPS13 UBC JUN PRG4 RPLP2 CSKMT COBLL1 RPS14 HNRNPU ID2 BBX FOSB SRSF3 ELN TOP1 ZEB1 UBA52 FOSL1 RC3H2 INTS6 RPS3 EIF3D GFRA3 CEBPA PABPC1 RBP4 EGR1 HEXIM1 MAFF KDM2A RPL34 TAF7 HP FUS RPS27A
